Paper: PMC9481950
Source: Rummagene, which extracts columns of genes from supplementary tables. Genes are given as human symbols even where the study used another organism, and not in the table's order.

Column: main.nxml--Targeted_genes_for_CRISPR_Cas9
Caption: acids with CRISPR/Cas9 can effectively neutralize the risk related to the APOE4 allele. Further, **Table 3**  Overview of reported clinical trials on AD therapeutics using CRISPR/Cas9 techniquePSEN2BACE1MAPTPSEN1M1APPSAPPPSEN1APOEGMFGSAPBACE and Th
Genes (9): APOE, APP, BACE1, CTSB, GMFB, GSAP, MAPT, PSEN1, PSEN2
